Paper: PMC10197685
Source: Rummagene, which extracts columns of genes from supplementary tables. Genes are given as human symbols even where the study used another organism, and not in the table's order.

Column: media-2.xlsx-S2-Table_S2_-_Transcription_factor_binding_motifs_TFBMs_used_to_generate_candidate_promoters
Caption: treating HEK293 cells with eight additional stimuli, including mitogens and inducers of cellular stress (**Table S1**)
Genes (202): ALX3, ALX4, AR, ATF4, ATF7, BARHL2, BARX1, BATF3, BCL6B, BHLHE23, BHLHE41, BMAL1, CEBPB, CENPB, CLOCK, CREB3, CREB3L1, CTCF, CUX1, CUX2, DBP, DPRX, DRGX, DUXA, E2F2, E2F3, E2F7, EBF1, EGR1, EHF, ELF1, ELF3, ELK1, EMX1, EN1, EOMES, ERG, ESR1, ESRRA, ESRRB, ESRRG, ETS1, ETV2, ETV6, FOXB1, FOXC1, FOXC2, FOXD2, FOXD3, FOXG1, FOXI1, FOXJ2, FOXL1, FOXO1, FOXO6, GATA3, GBX2, GCM1, GLI2, GLIS1, GLIS2, GMEB2, GRHL1, HES5, HESX1, HEY2, HMBOX1, HNF1A, HNF4A, HOMEZ, HOXA10, HOXA13, HOXC10, HOXC11, HSF1, HSFY2, ID4, IRF3, IRF5, IRF7, IRF9, IRX2, ISL2, JDP2, KLF13, KLF14, LEF1, LHX2, LHX6, LHX9, MAFF, MAFG, MAFK, MAX, MEF2A, MEF2B, MEF2D, MEIS2, MEIS3, MEOX2, MGA, MLXIPL, MSX1, MYBL1, MYBL2, MYF6, NEUROG2, NFAT5, NFATC1, NFIA, NFIB, NFIL3, NFKB1, NFKB2, NHLH1, NKX2-3, NKX3-1, NR2C2, NR2E1, NR2F1, NR3C1, NR3C2, NR4A2, NRF1, OLIG2, ONECUT1, ONECUT3, OTX1, PAX1, PAX2, PAX3, PAX4, PAX5, PAX6, PDX1, PITX1, POU1F1, POU2F1, POU2F2, POU2F3, POU3F1, POU3F2, POU3F3, POU4F1, POU4F2, POU6F2, PRDM1, PROX1, RARA, RARG, RFX2, RFX3, RFX5, RORA, RUNX2, RXRA, SCRT1, SOX9, SP1, SP4, SP8, SPDEF, SPIC, SREBF2, SRF, TBX1, TBX15, TBX19, TBX20, TBX21, TBX4, TBXT, TCF7L1, TEAD1, TEAD3, TF, TFAP2A, TFAP2B, TFAP4, TFCP2, TGIF1, THRA, THRB, TP63, VDR, VENTX, XBP1, YY2, ZBED1, ZBTB18, ZBTB7A, ZBTB7B, ZIC1, ZIC3, ZKSCAN3, ZNF143, ZNF410, ZNF524, ZNF740, ZNF75A, ZNF784, ZSCAN4

Column: media-2.xlsx-S3-Table_S3_-_TRE_units
Caption: treating HEK293 cells with eight additional stimuli, including mitogens and inducers of cellular stress (**Table S1**)
Genes (205): ALX3, ALX4, AR, ATF4, ATF6, ATF7, BARHL2, BARX1, BATF3, BCL6B, BHLHE23, BHLHE41, BMAL1, CEBPB, CENPB, CLOCK, CREB3, CREB3L1, CTCF, CUX1, CUX2, DBP, DPRX, DRGX, DUXA, E2F2, E2F3, E2F7, EBF1, EGR1, EHF, ELF1, ELF3, ELK1, EMX1, EN1, EOMES, ERG, ESR1, ESRRA, ESRRB, ESRRG, ETS1, ETV2, ETV6, FOXB1, FOXC1, FOXC2, FOXD2, FOXD3, FOXG1, FOXI1, FOXJ2, FOXL1, FOXO1, FOXO6, GATA3, GBX2, GCM1, GLI2, GLIS1, GLIS2, GMEB2, GRHL1, HES5, HESX1, HEY2, HMBOX1, HNF1A, HNF4A, HOMEZ, HOXA10, HOXA13, HOXC10, HOXC11, HSD17B6, HSF1, HSFY2, ID4, IRF3, IRF5, IRF7, IRF9, IRX2, ISL2, JDP2, JUN, KLF13, KLF14, LEF1, LHX2, LHX6, LHX9, MAFF, MAFG, MAFK, MAX, MEF2A, MEF2B, MEF2D, MEIS2, MEIS3, MEOX2, MGA, MLXIPL, MSX1, MYBL1, MYBL2, MYF6, NEUROG2, NFAT5, NFATC1, NFIA, NFIB, NFIL3, NFKB1, NFKB2, NHLH1, NKX2-3, NKX3-1, NR2C2, NR2E1, NR2F1, NR3C1, NR3C2, NR4A2, NRF1, OLIG2, ONECUT1, ONECUT3, OTX1, PAX1, PAX2, PAX3, PAX4, PAX5, PAX6, PDX1, PITX1, POU1F1, POU2F1, POU2F2, POU2F3, POU3F1, POU3F2, POU3F3, POU4F1, POU4F2, POU6F2, PRDM1, PROX1, RARA, RARG, RFX2, RFX3, RFX5, RORA, RUNX2, RXRA, SCRT1, SOX9, SP1, SP4, SP8, SPDEF, SPIC, SREBF2, SRF, TBX1, TBX15, TBX19, TBX20, TBX21, TBX4, TBXT, TCF7L1, TEAD1, TEAD3, TF, TFAP2A, TFAP2B, TFAP4, TFCP2, TGIF1, THRA, THRB, TP63, VDR, VENTX, XBP1, YY2, ZBED1, ZBTB18, ZBTB7A, ZBTB7B, ZIC1, ZIC3, ZKSCAN3, ZNF143, ZNF410, ZNF524, ZNF740, ZNF75A, ZNF784, ZSCAN4

Column: media-2.xlsx-S6-Table_S6_-_Promoters_displayed_in_Figure_5D_from_top_to_bottom
Caption: treating HEK293 cells with eight additional stimuli, including mitogens and inducers of cellular stress (**Table S1**)
Genes (10): CREB3, FOXB1, GMEB2, IRF3, IRF5, IRF9, JUN, MEF2B, NFKB1, NFKB2
